Gene lists read by software from the paper's tables and supplementary files (Rummagene). Names were converted to human gene symbols, whatever the organism studied; row order is not kept.

Genes (146): CCL4 FN1 DNASE1L3 MDK IL15 CHST4 CXCL10 RARRES2 IL1RN MMP9 DUOXA2 SAA2 SPP1 NOS2 XCL1 TNFRSF1A CSRP3 CCL26 SERPINE1 LY96 HFE EGFR C5AR1 FPR2 C2CD4A AZU1 IL6 ICAM1 IL20 SOCS3 HSPG2 THBS1 TMSB4X GBP5 SDC1 NAMPT CHST2 CD200R1 CXCL6 SERPINA3 CD163 TREM1 IL36B CXCL17 LBP TNFSF11 IL1RAP CREB3L3 CXCL9 IL36RN HP OSM LYZ IL1R2 CCL13 TIMP1 CXCL8 F3 CCL4L1 CNR1 CD28 ANXA1 SLAMF8 MMP3 MMP8 PBK SAA1 AGTR2 LXN IL9 ZYX NOX4 OSMR IL23R CXCL11 CCN4 PTGS1 TSPAN2 CASP4 HGF PTX3 CXCR6 TNFAIP6 PSTPIP1 CCR4 NLRP12 BDKRB2 GATA3 CHI3L1 LILRA5 BDKRB1 FCGR2B IL22RA2 SLC11A1 TACR1 PTGIR CCL20 TLR8 GSDMD HRH1 CXCR2 CST7 FABP4 BIRC3 PROK2 CD44 LEP ORM1 CCR5 AGTR1 EPHA2 IL36G SAA4 CXCL13 S100A8 PLA2G2A HMOX1 CXCR3 CELA1 IL10 NFKBIZ GAL ELF3 CD36 CCL5 SERPINA1 PROC BMP2 CD96 IL2RA XCL2 HAMP CD40LG STAP1 IL5RA IFNG PLSCR1 CCR2 PTGER3 S100A12 ITGA2 CCL23 BACE2 S100A9 ADM CTSC
Column: aging-13-203102-s004.xlsx-Sheet1-Supplementary_Table_3_Significant_regulated_inflammatory_response_gene
Caption: Table 2 and 135 upregulated and 12 downregulated genes involved in the inflammatory response (**Supplementary Table 3**)

Genes (255): RNASE10 LBX1 SPRY1 SPATS1 S100A10 ADGB UGT3A2 OPHN1 RSPO3 FHAD1 MMP13 RSPH4A CCER2 OR9A4 COL6A2 OR7E24 SIM1 RASSF9 SLC47A1 RD3L PM20D1 LUM TPX2 BANK1 C6orf141 LRRC8E BSND CYP2F1 GPR141 DEFB119 ACE STOX1 PLEK2 EPHA1 FBLN7 PLK1 ADM2 DNAAF6 FGF3 CCL4 ADAMTS18 DRC1 CXCL17 HNRNPCL1 VIPR2 C14orf180 CAVIN3 CREB3L3 C1R RBP3 RAB34 ACTG2 ACP3 MX1 FIGLA GPR15 CASP4 TEX19 MYO1B C6orf15 NDC80 SOD3 CLRN1 TIMD4 NECTIN4 WDR38 FOXJ1 FCGR2B CFAP77 PDPN BARHL2 VOPP1 ADAMTS14 SOX8 ELF5 NKX2-5 C7orf33 CASP5 RHOJ COL10A1 GNB3 RDH5 KLHDC8A LBP MAB21L2 GPR139 GALR3 IGFBP2 CTF1 GGN HOXB4 HOXD10 MMP7 CD5 PDZK1IP1 MYO5C GREB1L CIMIP2C ARL14EPL CCNB1 UBASH3A DMBX1 HMX2 DYNLT5 FABP7 CCDC83 RFX8 CD3D GZMA SAMD11 ALPK3 OTX1 CTAGE1 PARPBP CPB1 FZD6 GPX7 TGIF1 IGF2BP1 RAB7B DNAAF3 SSTR1 H4C14 CDHR5 ATAD3C HSH2D CAPG TRIM61 LIN28B AOX1 CKS2 SQOR TEX26 TTK ANGPT2 HMOX1 MACC1 KCNU1 OR2J2 SLN H2AC16 REM1 KPLCE SHC1 CXCR2 TUBB6 ESPNL CLPSL1 UGT2B15 KCNJ13 CARD16 TAGLN CPNE8 FAM20C RMI2 PRICKLE3 BACE2 BGN CDC42BPG ZNF474 MRGPRX4 PRAMEF1 GSX2 MSR1 THNSL2 CIMIP5 SKA3 CHODL EFEMP2 KCNIP3 TP63 MXRA5 RUMY3 HNF4A ATP1B4 SLC2A10 EIF3CL H3C3 NID2 RGS16 ULBP2 S100A5 HOXB6 DMRTA2 MYO5B LGR6 SERPINB3 IL22RA1 BLK CNTN3 CDC25C TNNI1 MYBL2 UBXN10 SLC1A6 CALCB OLIG3 SPATA3 TNFRSF10C HMX3 CMYA5 HTR2C CHRND MS4A18 FOXR2 LRRC71 TTC29 LDLRAD2 DEPDC1 CPA4 RSAD2 SLC15A1 CDCP1 ADTRP CBLN3 LAMA2 MOXD1 SCML4 PLA2R1 KCNH5 TK1 CLCNKA SHCBP1 SLC25A48 H3-5 IFITM10 IGF2BP3 ANKUB1 OSMR XKR8 GNGT1 ORM1 MPZL2 CTSC LAMC1 CENPE GAS1 ADM NPIPB13 SLCO1B1 FCGR3A ANKRD53 CALML3 RPS4Y2 LAMP3 SPMAP2L PLAUR FCN1 CHCT1 RGS9 PERM1 PPDPFL SOD2 SLAMF8 PLAAT2
Column: aging-13-203102-s003.xlsx-Sheet1-Supplementary_Table_2_Significant_regulated_immune_response_gene
Caption: pathway. We identified 228 upregulated and 40 downregulated genes involved in the immune response (**Supplementary Table 2**)

Paper: PMC8221357
